Paper: PMC11328505
Source: Rummagene, which extracts columns of genes from supplementary tables. Genes are given as human symbols even where the study used another organism, and not in the table's order.

Column: 13045_2024_Article_1589.nxml-Table_4-Proteins_pathways
Genes (22): ARID1A CDKN2A DLAT DLD FDX1 G6PD GAPDH GLS LIAS LIPT1 MELK METTL16 MTF1 MUC20 PDHA1 PDHB PPP1R15A SIRT2 SLC31A1 SLC7A11 TIGD1 WASF2
